Paper: PMC8833514
Source: Rummagene, which extracts columns of genes from supplementary tables. Genes are given as human symbols even where the study used another organism, and not in the table's order.

Column: cancers-14-00468.nxml--Unnamed_0
Caption: our differential in vitro results and obtained a list of differentially binding transcription factors (**Table 3**)  List of transcription factors predicted to bind preferentially to the 6G or 5G allele of the rs3215788 locus (FNTB -173 6G > 5G)Major allele only (6G)ZIC1GLIS3KLF15PATZ1ZBTB14Minor allele only (5G)
Genes (5): GLIS3 KLF15 PATZ1 ZBTB14 ZIC1
